Source: Rummagene, which extracts columns of genes from supplementary tables. Genes are given as human symbols even where the study used another organism, and not in the table's order.

Genes (10): CASP4, FN1, STAT3, CCNE2, LAMB1, IKBKB, ERBB3, TSC22D3, AKT1, PIK3R1
Column: biology-14-00780.nxml-Table_1-Genes

Paper: PMC12292340
